Paper: PMC5042291
Gene lists read by software from the paper's tables and supplementary files (Rummagene). Names were converted to human gene symbols, whatever the organism studied; row order is not kept.

Column: ott-9-5439.nxml--Target
Caption: were ranked according to the IPS (see the section “Materials and methods” for details). **Table 2**  The top 50 ranked drugsCHRNA2LIPFPKLRCALCACHRNB2CHRM2;CHRNA2CHRNA4;CHRNB2CENPEMMP13CMA1BCHE;CHRM2;CHRNA2CKMACHE;BCHE;CHRNA2F11HBA1;HBB;HBA2ACHE;CHRM2;CHRNA2AURKBMMP3;MMP13TNNC1
Genes (12): MMP13, LIPF, F11, CENPE, CHRNA2, CHRNB2, PKLR, CKM, AURKB, CMA1, CALCA, TNNC1
